Source: Rummagene, which extracts columns of genes from supplementary tables. Genes are given as human symbols even where the study used another organism, and not in the table's order.

Genes (6): CD33, L1CAM, ERBB2, CSPG4, GPA33, CD276
Column: 13045_2020_1012_MOESM1_ESM.docx-0-Antigen
Caption: scFv of huOKT3 was fused to the C-terminus of the light chain of human IgG**1**  Additional file 1: Table S1. Purity, binding affinity and endotoxin of bispecific antibodies

Paper: PMC7731630
